Paper: PMC4671683 (part 5 of 5)
Gene lists read by software from the paper's tables and supplementary files (Rummagene). Names were converted to human gene symbols, whatever the organism studied; row order is not kept.

Column: pone.0144409.s017.xlsx-U2AF2RIP_U2AF1vCtrl_DEGene-Sym
Caption: unique genes changed with SYNCRIP knockdown (3 up-regulated, 12 down-regulated and 12 alternatively spliced; **S8 Table**)  List of genes differentially bound to U2AF2 upon siRNA knockdown of U2AF1 and SYNCRIP.(XLSX)  Click here for additional data file
Genes (1443): NHEJ1, YWHAB, NIPA2, NKG7, PDE1B, VPS72, SAMD9, SLC30A7, VTA1, SLC33A2, SPCS3, NR1D1, FBXW8, HLA-DMA, SH2B3, MAX, PDE7B, SLC9A1, MBD5, SUPT5H, ATG14, DELE1, ZNF623, POLH, MDFIC, GOT2, SLC7A1, LRRC41, WSB2, ADPGK, XPO6, ENTREP3, AMFR, SAMM50, DMAC2, SLC36A1, BRI3BP, SF3B4, FANCG, KIF14, LDLRAP1, ENTPD7, PCNX1, TMSB10, LRRCC1, SUMF2, SCD, MFNG, KMT5B, DBF4, CCDC93, RBM26, BRPF3, GSS, MRPL37, NOMO2, COX18, PRKACB, YEATS4, DND1, SIRT3, NOP53, NUP54, FLVCR1, IL2RA, SLC9A8, ZKSCAN5, CNPPD1, NKAP, CACUL1, PPP1R12B, RSF1, NEK6, ADNP2, HIF1A, PTBP1, GLO1, ANKRD46, KIF3B, SLC19A2, C6orf89, RNF38, PLEKHA2, COL6A3, ALG10, PKIA, INSIG1, CUEDC2, CHMP1A, HERPUD2, RAB14, CBLB, PSMG2, UBE2Z, GRINA, GRIPAP1, LARP4B, DOLPP1, CDK2AP1, MTMR4, CERS2, KIF5B, ERF, SP1, SART1, ZDBF2, UBE2Q2, GPR63, ARHGAP18, MAZ, TTC1, SLC31A1, RBM6, METTL4, BAX, RARS1, MSMO1, HSD17B12, TCAF1, ZNF615, SV2A, SPPL3, DERL2, CEP112, ATP5PD, PRKAB1, PSMB2, SLC35A4, GRPEL2, VCL, NDST2, BCLAF1, DEDD, LEF1, BBX, CIDEB, SVBP, COPS7A, BCL2L11, FANCE, NAA15, VANGL1, PORCN, TMEM14A, EXOSC6, EXOSC8, ARF6, MBNL1, SCAP, HAUS1, FBXL4, IGF1R, NLK, NAA50, RIOK3, WDTC1, NUP155, HGSNAT, AP1M1, TAS2R3, DYRK4, SAYSD1, EIF2S2, TGS1, CEP162, RRP15, USP47, AKAP9, PIGU, SIDT2, CYB5R1, KDSR, ZNF234, TSLIG2, SLC39A9, AIMP1, AGFG2, JAK3, CCND2, DNMBP, KIF23, NUCB2, RXRB, FUNDC1, PDHX, LONP1, FADS2, ZNF174, SREBF2, CCDC9, MPHOSPH6, ATP5MC1, ATXN7L3B, PCNX4, SF3B6, EML3, SAMD10, IL18BP, SNX5, KTN1, KARS1, ILDR2, SHC1, KIN, DEK, ORAI2, DNAJC7, TMEM33, DERL1, STARD9, SRPRB, ANKH, PUM3, NUP88, MLX, FBXO5, AKR1B1, TAPBP, SLC39A1, PANK3, NUBP1, ANAPC1, KCNA3, MYSM1, EPSTI1, EI24, EIF4EBP2, CDC7, TENT4A, NT5DC1, MIER3, INPP5K, LPCAT1, RTCA, RRAGC, ACYP1, CHTF8, RAD9A, GOLGA7, LONP2, DDX54, OCIAD1, CHPT1, ZFP1, ESF1, CKAP2L, UTP14A, ATP6V0B, GID4, CEP152, ATP13A3, P2RY4, MED27, PDRG1, KDELR2, SNW1, AMER1, ZBTB2, DCAF7, LEMD2, PSMD5, RNF125, USP11, SMCHD1, RIT1, DHCR7, SPAG7, NAGA, BCL2A1, KIF15, STX8, SGSH, ARFIP2, UBE3B, PCK2, PIGW, TRAM2, RBM48, SLC17A5, EBP, MMGT1, POFUT3, POC1A, BCAS2, EIF2B5, SLC35E3, CHMP4A, POLG, GPD2, FAM220A, STRBP, NDUFAF2, NIFK, CHLSN, RTTN, GGNBP2, AASDHPPT, GOLPH3, POGLUT1, CCDC150, H2BC5, ETS2, MBNL3, PSEN1, SLC35D4, TMEM59, MIX23, NDUFS5, PDPR, ATP6V1A, ENGASE, AKAP12, FOXN3, STAU1, UBA2, TOR2A, NR2C1, ANAPC13, TM9SF3, TLCD3A, DOCK3, CFAP45, MRPL49, TRIT1, NOC3L, SLC35B4, SELENOI, PWP1, GOLGA3, PHIP, PPTC7, ZDHHC5, RUNDC1, PPIA, TMEM38B, CNOT11, MTRF1L, PRDX3, PATL1, CEP55, C1QTNF6, TMEM87B, SFXN4, MED12, MLKL, IL10, PSME3, RNF4, HMSD, FZD6, CCDC6, ORC5, PCSK7, PTBP3, UPF3A, NEMP1, GHDC, SMARCA4, CDC45, PREP, TTYH2, SCAMP2, TAOK3, HYPK, TASOR, PYGO2, SHISA5, RFLNB, TET2, SENP6, TLK2, TMEM41A, SP100, LIMD1, CTDNEP1, ARV1, SLC35A5, GLMP, HINT1, HNRNPU, M6PR, GTF2F1, MAP9, MNAT1, PAN2, USP1, ANK1, NUMA1, UBE3C, STK10, NLGN2, DPYSL2, TRAF5, CNNM4, SFT2D2, ZC3H8, H6PD, FBXO42, SDHD, OFD1, NUP188, ISY1, RABIF, GNB1, IFT38, NRAS, TOP1, TSLIG1, PLSCR3, OTUD1, SAFB2, COX19, KCMF1, NR2C2AP, QNG1, DESI2, TPCN1, SUPT4H1, CDK2, CDC25B, PTP4A1, BLOC1S3, POLDIP3, FBXO3, CPNE1, ASB1, ADAM19, SUCLG2, POLR3GL, ZNF92, AK3, RNF121, HIP1, MYO1E, EIPR1, IL2, GNG2, MTCH2, RDX, MLLT1, RUSC1, RNF216, TSEN15, GATC, STXBP3, ETS1, ADIPOR1, ANKRD36C, ZFP36L2, GOLGA4, TGFBRAP1, PET100, SEC14L2, ABCB10, GPALPP1, BCR, KLHL26, SNAPC1, CCDC18, FEM1C, EIF3B, STK38, TUBGCP4, WBP4, PGAP1, NCDN, DNAJC8, RPL35A, PTTG1, OXA1L, TTC12, TP53BP1, JMJD6, HTATSF1, SCAF4, UBQLN2, ZNF592, MPV17, HELZ, PSMC3, ATRX, INTS12, RNF6, CBL, GOLGA8A, RAB11FIP4, MAMLD1, KDM1A, NUTF2, DENND4B, ACO2, NOMO1, FKBP1C, RNF26, ITGAX, PXN, CD2BP2, GALNT18, KLC1, CCDC159, MYBL1, TNFRSF1A, ZDHHC20, KIAA0513, STRADB, TOP2B, PARP9, ZBED5, LSM2, CTLA4, ANKRD23, CCDC59, PPP2R3C, CDC26, ENO3, YTHDF2, KIF4A, CCDC174, BRD9, VMA21, EEA1, ATP6AP2, TARS3, TMEM254, ELK1, ZYX, NEK1, NUFIP1, GM2A, DMTF1, CUTA, IQGAP3, KRTCAP2, SAP30BP, KIF18A, OR7G1, GOLGA8J, PRPF31, SPRING1, CCNY, TCTN3, CDIPT, WDR70, CD81, GGA2, SLC48A1, ELF4, LRRC8B, NOL8, AGFG1, NDUFA9, TMEM64, CRTC3, FAM78A, SNX12, HLX, LAMP2, MCCC1, WNK1, CARD19, RSPH3, ARHGAP15, MID1IP1, GADD45GIP1, CMPK1, ODF2L, NIF3L1, UHMK1, SLC30A6, SETBP1, ERAL1, ACAT1, AUP1, ZNRF1, SLC25A46, DPAGT1, AGPAT1, CFDP1, UBR7, GOLGA2, AHCYL2, SERINC3, ZDHHC9, PIGK, MAPK8, ATG13, SLC35D1, SPATS2, ESCO1, SPRYD4, ARF3, HAVCR2, CFAP36, TPP2, SLC38A1, MIEF1, RHBDD2, SNRPD2, MINPP1, FKBP1A, ARHGAP19, B4GALT3, DIDO1, PDCD10, DCLRE1B, TNIK, KIF11, AP2B1, ZMYM5, GNA13, CCDC69, MBTD1, STK35, EMC2, ENOSF1, IQCB1, DCAKD, RNF40, SPICE1, RRM2B, SYPL1, CDYL2, CEP43, CMTR2, CS, CELF1, NASP, TMBIM4, RNF113A, RAB7A, CWC25, SLU7, ATRAID, BAG6, TOP3A, WDR27, PIAS1, SIGMAR1, GCC2, DCAF10, HSPH1, ALCAM, LRP10, CSAD, GPR52, CNNM3, SMC5, SKAP1, ADAR, RBM28, SRP72, PPT1, FBXW4, PIBF1, KRIT1, ZFYVE27, NFATC2, MAPK1IP1L, ZNF792, DNAH1, CDKN3, SRFBP1, DHCR24, SMIM11, PSMD4, ALG8, RNF157, PLPP5, MOB1A, UBAP2L, KLF16, ZNF280C, MORC4, WIPI1, UBE2G1, RNF181, PGRMC1, MBTPS2, MPPE1, SMAD4, EOLA1, RETREG3, MRPL42, SLC9A5, BLTP3B, DIPK1A, ZER1, NICN1, REXO4, SYNGR2, GTF2E2, NRM, KLHDC4, ARL5A, MED4, IL2RB, DNMT3A, WAPL, SAFB, NRDE2, SEH1L, PSMA1, PATL2, MAU2, TMEM178B, KNOP1, PIP5K1A, GABPB2, TMEM116, FBXO7, SEC61A2, GALR2, AP5M1, TCEAL1, COPZ1, COASY, MCMBP, PASK, PPP2CA, GBP3, CLEC2D, ABHD11, BLVRA, C1orf74, CANT1, ZYG11B, MED22, D2HGDH, SAMD4B, MCU, PHF10, LANCL1, SAR1A, TRMT10B, METTL14, ACTR3, SCLT1, RNF168, PSME2, ACVR1, KIF20B, GANAB, NOCT, TMEM79, EIF4E, PI4K2A, GPR171, IQGAP2, SLC25A35, TOP1MT, ZNF567, GOLGA8B, TRMT112, CNIH4, DHX16, SAP18, CLDN15, SLC5A6, CYBC1, OCIAD2, DPY19L1, ERGIC1, FOXJ3, ERG28, UBE2A, FEM1B, MAPK1, SP140, FLOT2, EYA3, GTF3C2, RUVBL2, CCDC97, UBE2N, LYPLA1, ST6GAL1, SLFN12L, MMD, COPS6, NSMCE2, L3MBTL3, CYB5B, MRPS9, PSMC5, ARF4, SARNP, SLC49A4, HCN3, HMMR, DNM1, ICOS, IRAG2, DDX41, TMEM97, CARS1, PPP6C, FYCO1, PYROXD1, FBXL20, ZNF672, SMYD2, SNAPIN, TCTN2, MBIP, RNF166, WDCP, CHPF, LRRC8C, CWC22, C4orf46, LITAF, TBC1D13, SNX19, COX15, TUBA1B, DIXDC1, CENPH, UBE2D4, SMS, ZMPSTE24, SENP1, CEP104, PSMC6, TTF2, RTN3, YIPF2, BABAM2, MTMR1, TSR2, SNX17, MMS22L, CLN5, TIPIN, JAKMIP1, RIOK2, SUSD6, ASB8, SURF4, SH2D4A, CWC27, ZC3H12C, NEDD8, SNRPA1, CXCL8, MTRF1, DTD1, ALKBH5, LRRC40, CLSPN, SLC3A2, STRADA, SEMA4F, GTPBP4, RUFY2, HLTF, PRKD2, TMBIM6, LAPTM4B, N4BP2, ZBED2, TTPAL, ATP6V0A2, AATF, ROCK2, RBM25, KRR1, KCTD20, CSTF2T, NCAPH, CRNKL1, UBE2D3, RBSN, TXNDC15, RNF167, UBE4B, DHDDS, CWC15, ALG9, DYNC1LI2, TNFSF14, ETV6, BLZF1, MED28, RNF41, KIF5C, CYBA, ABHD15, ITM2A, ATP5F1A, ARID4A, CMTM3, SARM1, UNC5CL, HOMER1, ZMYND11, NSMCE1, CCND3, EMP1, ALG14, NFYC, PAK1IP1, SF1, PSAT1, SGPP2, PRUNE1, PPHLN1, ANLN, TP53, ARL3, CNTRL, ARHGEF10, VPREB3, YWHAQ, NRDC, OPTN, SREK1IP1, TAGLN2, TMEM109, CDK4, USP48, CAT, FTSJ3, IREB2, SYVN1, TEC, SNRPD1, HNRNPA0, ZNF800, PTP4A2, TRIM56, MIER1, PRORP, TAF15, VAMP1, LYPLA2, PDE9A, CHP1, UBAC2, RIMOC1, LEO1, RPS8, BOD1L1, RFX5, RRBP1, CENPF, RP9, PLEKHA8, GNAQ, VMP1, FAM184A, POFUT4, MANF, TFPT, CASP8, TGIF2, CCDC138, EOLA2, ZNF653, CD276, CCR4, TTC33, NUF2, PNPO, PICALM, NAE1, ZDHHC18, TMEM50A, TMEM129, PDCD5, FOXO1, TMEM222, NOL7, OTUD7B, CCDC47, POLDIP2, MIF4GD, PEX12, ANXA7, ICMT, STAP1, PGAP2, MRPL16, UBQLN4, TERF1, TCOF1, USB1, SCAF11, THADA, SLC9A6, TEX261, KIF21A, TMEM106B, RETREG2, CEP128, DGKD, CRYBG3, METTL23, NEK7, EDC3, SMG7, TBC1D25, HDGFL2, BSCL2, SDHC, ZNF280B, DYNC1I2, UBAP1L, SELENOK, FAM161A, ACTR1A, PRMT2, ANGEL1, TPP1, CTSW, RGP1, MANEA, ADO, EIF3D, DDX55, VKORC1L1, BECN1, XRN2, TMOD2, BICRAL, CEP135, SNX1, USP33, MSL2, COX8A, PSMD11, B4GALT5, DCAF12, SLC15A4, MRPL10, TMED10, LRRC58, TRAPPC14, AP1G1, ERLEC1, SAMSN1, RNF24, SELENOT, DIAPH2, NUDC, EXOC1, MAPK8IP3, BRAP, ZNF24, INTS9, UIMC1, TM7SF3, NUCLEOLIN, MYO5A, HAPLN3, CDS2, KLF13, EXOC3, PRKCB, TM9SF2, LSM12, ARPC5, MFAP1, CHAMP1, LRRC28, DDX27, ELOVL1, ACO1, RGS9, FXR1, E2F7, B4GALT1, FNTA, JMJD1C, PRCP, NINL, ORAI3, CENPK, STX4, ADNP, KDM1B, WDR82, BRAF, KRI1, YWHAZ, CIT, ZNF319, ANKRD36B, NAF1, RFFL, SUMO3, ZNF831, TTF1, PIM2, PRPF6, RBM19, TMEM164, GINS1, EXOC2, SPN, MEA1, ZNF275, IDH1, NPLOC4, SASS6, SLC39A8, LTAP1, IL21, SF3B2, RABL3, DAZAP2, FANCC, RPS6, CKAP5, CWF19L1, TMEM248, WDR3, DTD2, P2RY10, CDC37, CASP2, SERTAD2, DLGAP5, ZDHHC4, TP53RK, AKAP13, SKP2, MOGS, SLC66A3, LETMD1, TMEM39A, CFAP298, UBE2D2, SLC68A1, PIGL, RCC2, CD53, CLDND1, DPH7, MAP7D3, CHD1, SLC11A2, ZNF146, STAMBPL1, EIF1B, KRCC1, EID1, MTIF3, ECT2, ZNF548, ZUP1, KRT8, SLC35E2B, NVL, BIRC5, CEP250, PDP2, SEC16A, CYB561D1, CGGBP1, BRD8, TBC1D31, COXFA4, RAB5B, H2AJ, GOLGA6L4, CDK11B, SMARCD1, LSM7, TMEM243, CD2AP, TM9SF1, EDEM1, NUDT19, KICS2, TGFBR2, CTDSP2, AKAP1, ARL6IP4, PLAGL2, PPP2CB, CAPN15, C5orf22, ZDHHC13, PSMA3, MRPL13, CRTAP, HSD17B11, DDX19B, REST, ATF2, ALKBH6, AGGF1, ATP6AP1, ARF5, TSPOAP1, ABCC1, PEX11B, LIX1L, FAM120A, HAUS8, TSN, KIF27, RSRC2, RBM41, SON, AAAS, TP53INP2, PMCH, MRPL21, PPP3R1, ARMCX3, COQ10A, SEC22C, RNFT1, PDAP1, TMX2, YIPF6, NADK, MRPS23, SLC35B2, TSR1, CEP85L, CFL1, JOSD1, TMEM150A, DSTN, KLHL27, XKR8, ARMCX6, MPHOSPH10, VPS37A, KIAA0753, NAGLU, DCTN1, EXOC4, SLC37A4, MFSD11, GDI1, RANBP10, SPAG1, IKZF4, VAV1, VGLL4, HMGN3, VPS26B, ARHGAP25, TFRC, TPR, SDAD1, CDC40, ADGRG5, IL23A, MRPL9, SLC71A2, AREL1, DDIT4, KIF2C, RNF187, CYB561A3, SLC44A2, THOC7, MYH9, USP30, TUBB, PTPN2, CDC6, ERMP1, BDH2, DPM1, CENPE, SEC23B, SAMD9L, FAM222B, PIGO, TRAF6, CCNI, PGPEP1, GPRIN3, SPG21, PGAP3, IDH3A, SLC41A1, GRK3, WIPI2, GINS3, WRN, XPO7, C6orf62, RBM3, ING2, CSTF2, POLR3K, TMF1, PIK3R4, NPTN, TMEM170A, CHMP4B, CKAP2, PDPK1, AFTPH, PLXNA3, RHOA, DHX38, HOOK3, CEP290, ZCCHC17, PLEKHA5, APOBEC3H, NPC1, APEX2, RBM23, NEFM, TAP1, CALHM2, CLPX, PSMC1, PAPOLG, CASP4, TMEM245, C5orf24, INTS5, TMEM68, NEFH, TXNDC11, SCFD1, PIGM, GLUD2, KLHL42, GEM, PTGR3, NOL11, NCSTN, RFT1, SLC25A32, FAM168B, STAG1, GPN3, CHD5, UBE2O, USP25, HMGN5, OGDH, TMEM127, RBMS2, REXO2, CUX1, CD3E, GABARAP, USE1, TMEM179B, STX16, RER1, RBM33, CNOT7, SLC25A45, CNOT9, TXNDC5, DDX39B, SELL, RBM34, ITPR3, MAP7, LIF, ICAM2, PIGS, GOLGA6L10, SLC25A40, POMK, FGFR1OP2, GPR137, CEP83, DCUN1D5, FKBP3, POFUT1, SQOR, JKAMP, ACTMAP, CENPQ, LUC7L, BAK1, FAM76B, CRTAM, VAPA, COX7B, CEBPZ, CD70, GCH1, PRRC1, KIF20A, APH1A, CTNS, GALT, CMTM6, EZR, CTNNBL1, CTAGE4, TBL1XR1, TMCO1, CISH, MLLT11, CBR1, RBM10, SLC35F5, CRACR2A, PTDSS1, VAMP2, HMGN4, C6orf136, DPF2, DPH2, CDC73, IVNS1ABP, XPA, DDX21, ARL2BP, EIF3F, IWS1, GCFC2, PIGB, ATP5F1C, RPRD2, IDS, PRKX, FHL3, MMADHC, RAF1, GPR180, PAQR4, SKIC3, CWF19L2, FBXW7, NDC1, NUDT2, DLAT, ZNF432, CSPP1, MED14, DRAM2, PHB1, ALKBH1, FYB1, RNF185, MX1

Column: pone.0144409.s017.xlsx-U2AF2RIP_U2AF1vCtrl_ASGene-AffyGene; pone.0144409.s017.xlsx-U2AF2RIP_U2AF1vCtrl_ASGene-external_gene_ID
Genes (351): CALD1, GIGYF2, MTERF1, GOLPH3L, ECHDC1, PHTF2, FAM111B, CCDC146, ZNF44, PPP1R12B, FRS2, CAPRIN2, UGT2B4, CEP112, ARMC10, SRD5A1, EIF4G1, AZIN1, AFMID, MTMR12, SLC68A1, PTBP2, RTF2, FAM153A, CLASP1, SLC66A3, CAST, NUF2, PLD1, RNF14, CCDC18, WDR19, IQCB1, ADSS2, SRRT, RUFY3, SEC62, MORF4L2, AP1S2, MAPK8IP3, ITGA2, RELN, PACRGL, UPP1, RBIS, CCDC14, INTS10, CCAR1, CCT3, PLK4, SNX14, FGFR1, PRR3, LUC7L3, UROS, ARMCX5, HMBOX1, TARBP1, PCM1, HIKESHI, PGAP3, CAMKK2, NUMA1, LRRFIP2, TRABD2A, MLLT10, PPP3CB, ZNG1B, TXNL4B, MLH1, CCDC138, XRN1, HSF4, RRM2B, UBE2K, PPM1K, RFC5, ENTREP3, BRWD3, RUSC1, CASD1, GOLGA2, TIA1, ZFAND1, MYO9A, TTC3, ZNG1A, AKAP13, TVP23C, DGLUCY, PCSK7, KRIT1, SP140L, VPS8, ALG8, SLC9A8, KMT2C, DEPDC5, TRIM22, NDFIP2, SIN3B, IMMP2L, CDC42, CNTRL, PTPA, STRADA, MATR3, TTC12, ZDHHC4, CNOT8, BIN1, PYM1, MINDY3, PIP5K1B, EHMT2, DHDDS, HLTF, ZNF83, OXNAD1, PAM, CYB561A3, GSTA4, KIF23, TNRC6C, SLC35B4, XPO5, MACF1, FKBP1A, CCDC91, KYAT1, SDCCAG8, RAP1A, ZNG1C, ZNF326, GLT8D1, ZC3H11A, SLTM, ZNF280D, FAM168B, RBM39, CLK4, WSB1, C1orf21, SCLT1, PIGX, SLC25A44, DGCR6, DLG1, IL18R1, ITGA7, FNBP1, MFF, KIF27, ZMYND11, DBF4B, TCERG1, EIF3B, CAMTA2, FUCA2, MAK, CMSS1, ZNF26, NDUFAF6, SMC4, NPIPA8, ZNG1E, PTPN18, CCDC7, CNOT1, GLS, ZEB1, ATXN7L3, DNAI3, FANCB, SEPTIN2, PRR13, CLEC2D, TMEM254, TP53BP1, PXK, CMC1, L3HYPDH, ATG16L1, DECR1, TGM1, TIMMDC1, SCAMP1, GPATCH2, FAM161A, CRAMP1, DRC4, ATF2, LRRC28, PAQR3, SRSF11, HPS4, CCDC150, CD99, ZNF136, CEP70, NQO2, SIDT2, USP25, MAP3K7, MCCC1, SUPT20H, RPP30, WDR41, COQ2, DPP4, DGKA, OGDH, TRIT1, TPD52, KAT2A, MND1, RSRC2, PLEKHH2, CEP63, SPATS2, ABCC5, TCAF1, CRYZL1, KCNAB2, ZNG1F, DPH7, MITD1, ATP9B, ANK3, ELP2, SPDL1, CEP44, GANAB, CARD8, RPS6KA3, SLC30A6, CENPK, HM13, RBM6, TFDP2, AFDN, SP140, GNPDA2, KIAA1328, NEIL3, ABI1, CCDC141, EIF2A, MICAL2, INO80C, ITGB1BP2, PHYKPL, USP39, MGST3, GSK3B, ZNF638, ENDOV, R3HDM1, CCDC88A, EXOSC8, KLHL2, METTL5, ATP10D, ZCCHC7, SAMD9L, CEP250, BABAM2, RWDD4, SDHC, PYHIN1, AFTPH, SH3BP2, EXOSC2, MYSM1, LTN1, AP4M1, SPIDR, MUC1, ELAPOR1, STK26, CASP1, RABGAP1, TTN, RHBDD1, EPB41, SYCP2L, TMEM68, CAMKMT, DLGAP5, DPM1, ACVR2A, THAP9, IKZF4, MRPS18C, DMTF1, TFRC, UBE2T, PPP2R1A, HARS2, CPLANE1, FKBP7, RPL30, TRPS1, DNM1L, EXOG, IL23R, ABI2, PGAP2, PLEKHA5, TRMT13, SEC24C, TF, MYO5C, MMS22L, DOCK2, USB1, SRD5A3, TRMU, VPS52, FLVCR1, EPC2, GCH1, GOLGA4, PRUNE1, DOT1L, POFUT1, MCFD2, CCDC66, RIC1, SCAF4, TAX1BP3, INPP5F, SF1, GTPBP10, CHEK2, TRAPPC10, TMEM237, DNAH1, ZNF292, TARS2, BTBD10, RAB3IP, RABEPK, QARS1, RBM34, SPATA7, MAGI1, ACOT9, WDR77, THOC2, SCMH1

Column: pone.0144409.s017.xlsx-U2AF2RIP_U2AF1vCtrl_ASGene-symbol
Genes (355): GIGYF2, ZNG1B, MND1, PCM1, CCDC14, MTMR12, CCT3, CPLANE1, KAT2A, DGKA, DPH7, CEP63, AP1S2, RAB3IP, MYO9A, FAM168B, PAM, FAM153A, CEP112, ZNF280D, ZEB1, CCDC66, CRAMP1, DHDDS, SDHC, STRADA, WDR19, SLC68A1, RPP30, CAMTA2, AZIN1, CMC1, MCCC1, KMT2A, DGLUCY, ZNF26, ECHDC1, CEP250, DRC4, AFMID, SRRT, PTBP2, TTC12, MORF4L2, MYSM1, METTL5, SPDL1, ZMYND11, TRPS1, SP140L, NEIL3, PPP3CB, DMTF1, FNBP1, RTF2, RABEPK, SPATA7, SCMH1, AFDN, ZNF292, TRMU, CEP44, TF, PHYKPL, RABGAP1, CCDC138, PRUNE1, DOT1L, CAMKK2, SLC66A3, ZDHHC4, SLTM, RIC1, KIAA1328, FLVCR1, HPS4, TMEM68, TRIM22, ABI1, CASP1, SUPT20H, XRN1, CLEC2D, INO80C, CAPRIN2, PIP5K1B, USP39, TRABD2A, MFF, TIMMDC1, DEPDC5, RAP1A, ZNF136, PGAP3, RELN, ZNG1A, EXOSC8, ZNG1F, GSK3B, IQCB1, PXK, HMBOX1, MUC1, ZNHIT3, MACF1, FKBP7, HSF4, PRR13, CNOT8, RRM2B, LRRC28, GANAB, IDS, CCDC91, UROS, PLEKHH2, TRMT13, SPATS2, ZC3H11A, PYHIN1, C1orf21, CHEK2, KYAT1, TMEM237, CRYZL1, AP4M1, ALG8, RBM6, NUF2, SIDT2, TRAPPC10, HDAC8, GLS, CCDC146, ZNF326, FANCB, INTS10, VPS8, SMC4, CCDC150, CHN2, GPATCH2, ENDOV, TVP23C, DLGAP5, SHANK2, TARBP1, SLC35B4, SDCCAG8, ITGA2, NDUFAF6, RPL30, EHMT2, BABAM2, PAQR3, UPP1, EXOSC2, ZNF83, PLEKHA5, MYO5C, GLT8D1, DPP4, POFUT1, RBIS, TGM1, PIGX, HIKESHI, RWDD4, PHTF2, CDC42, MTERF1, ZNF638, CALD1, IL23R, KIF23, MAGI1, CAST, TTC3, EIF4G1, CNOT1, RUFY3, TTN, UGT2B4, SPIDR, GOLPH3L, BRWD3, DLG1, ATP9B, UBE2T, LRRFIP2, LTN1, TRIT1, IKZF4, R3HDM1, DPM1, RBM39, TNRC6C, TIA1, ATG16L1, KLHL2, MITD1, CLASP1, SEC62, IL18R1, USB1, SF1, ITGA7, ITGB1BP2, RSRC2, ZNF44, KRIT1, OXNAD1, FKBP1A, CCDC144A, PPP2R1A, CARD8, CD99, RNF14, CCDC7, DOCK2, PYM1, ACOT9, SRSF11, GOLGA2, MAPK8IP3, FUCA2, TFDP2, CLK4, SP140, RPS6KA3, DBF4B, MATR3, EIF3B, GTPBP10, FAM161A, USP25, ABI2, L3HYPDH, DGCR6, MAP3K7, ABCC5, SIN3B, RBM34, RUSC1, IMMP2L, NDFIP2, DNAI3, TCERG1, PRR3, SYNRG, ENTREP3, WDR41, BIN1, VPS52, SCLT1, EPB41, TPD52, CCAR1, RHBDD1, ATF2, SAMD9L, INPP5F, THOC2, SH3BP2, TAX1BP3, PTPA, CYB561A3, SEC24C, UBE2K, PLK4, XPO5, MMS22L, MRPS18C, PTPN18, RFC5, MLH1, ACVR2A, ZCCHC7, SYCP2L, CENPK, PGAP2, PPM1K, ZNG1E, FRS2, ATXN7L3, THAP9, MINDY3, MLLT10, DNAH1, GOLGA4, CCDC141, HLTF, DECR1, MAK, WSB1, GNPDA2, SCAMP1, LUC7L3, KIF27, TFRC, ELP2, ZFAND1, MGST3, GCH1, ARMC10, COQ2, OGDH, CAMKMT, CASD1, CCDC18, FAM111B, ARMCX5, KMT2C, MCFD2, SLC9A8, NUMA1, ATP10D, SCAF4, SLC30A6, SRD5A1, ANK3, NQO2, GSTA4, TCAF1, TP53BP1, SNX14, STK26, CMSS1, SRD5A3, FGFR1, SLC25A44, TMEM254, TARS2, EPC2, EIF2A, HARS2, CEP70, PACRGL, BTBD10, MICAL2, WDR77, PPP1R12B, AFTPH, PLD1, PCSK7, DNM1L, ELAPOR1, AKAP13, HM13, TXNL4B, KCNAB2, CCDC88A, ADSS2, CNTRL, EXOG

Column: pone.0144409.s017.xlsx-U2AF2RIP_U2AF1vCtrl_ASExon-Ensembl
Genes (369): PCSK7, GOLGA2, MICAL2, ZNG1A, LRRC28, DNM1L, ZNF292, RHBDD1, CAMKMT, UROS, CEP70, DPM1, HMBOX1, GSTA4, DGCR6, TARS2, ZNG1C, SPATS2, RSRC1, CAMKK2, SLC25A44, DGLUCY, GLT8D1, ZNF136, GLS, FANCB, SRSF11, TMEM254, TRMU, CCDC18, CYB561A3, OXNAD1, CEP44, RBM34, CDC42, RPP30, SNX14, CCDC150, CENPK, MINDY3, EPB41, ACOT9, PYM1, STK26, WDR41, MYO5C, SDCCAG8, ZNF26, CAMTA2, RUFY3, ITGA7, CRAMP1, POFUT1, KRIT1, GTPBP10, MFF, ZNF83, PAQR3, WSB1, ZFAND1, RAP1A, PHYKPL, GPATCH2, COPS7B, AKAP13, TVP23C, DNAH1, ZNF638, NUMA1, MORF4L2, THAP9, DLGAP5, HLTF, SAMD9L, RABGAP1, FKBP7, NUF2, PPP2R1A, DPH7, FLVCR1, GOLGA4, RBM6, RPS6KA3, CAST, VPS8, USP25, PSEN1, PYHIN1, CCAR1, OGDH, TFDP2, RFC5, TRABD2A, IL23R, CCDC141, NPL, SETD2, BABAM2, MCFD2, CNOT1, PCM1, ECHDC1, CLASP1, MAP3K7, SCLT1, DPP4, EHMT2, SRD5A1, NPIPA8, ATXN7L3, SLC35B4, ACVR2A, SEPTIN2, RSRC2, TRAF3IP3, SLC30A6, BRWD3, PIP5K1B, SDHC, GIGYF2, AZIN1, FNBP1, TMEM237, TRMT13, SPATA7, PHTF2, PXK, HPS4, HSF4, PPM1K, DHDDS, FUCA2, PACRGL, MITD1, GOLPH3L, DBF4B, TRIM22, CCT3, KIF23, EIF2A, LRRFIP2, ARMC10, GSK3B, L3HYPDH, CPLANE1, DGKA, CD99, CARD8, GCH1, TTN, TFRC, CLEC2D, CCDC66, HM13, VPS52, NQO2, KAT2A, WDR19, EIF3B, PLK4, SEC24C, RBIS, ITGB1BP2, RAB3IP, KLHL2, SPDL1, ADSS2, TF, CHEK2, CNOT8, DOT1L, CAPRIN2, MCCC1, KIAA1328, CASD1, RRM2B, ATP10D, LTN1, ELP2, DOCK2, ATF2, TXNL4B, ZNG1B, TBC1D32, DNAI3, RHOH, PNISR, EXOG, FAM161A, ENDOV, UBE2T, ANK3, INO80C, NEIL3, TGM1, SUPT20H, TTC3, GNPDA2, PTPA, RTF2, PLEKHH2, TRIT1, CRYZL1, ABCC5, BTBD10, BLTP1, ZC3H11A, CEP63, ENTREP3, INPP5F, SCMH1, EXOSC2, TARBP1, RNF14, VAMP1, ELAPOR1, XRN1, CCDC14, EXOSC8, CCDC7, TP53BP1, PTBP2, ZNF280D, LUC7L3, RBM39, USP39, MYSM1, AP4M1, EPC2, PGAP2, DECR1, MUC1, UBE2K, INTS10, RELN, TRPS1, MLLT10, MRPS18C, STRADA, MTERF1, SF1, MACF1, CLK4, PPP1R12B, CMC1, CCDC91, SLTM, CCDC88A, DMTF1, FGFR1, USB1, PPP3CB, XPO5, SCAMP1, CWC27, ZMYND11, SP140, CALD1, PRR13, FRS2, MAGI1, DEPDC5, SH3BP2, ZNG1E, SMC4, WDR77, SEC62, CHRNA7, CCDC146, TIMMDC1, TCAF1, MLH1, BIN1, ZNF44, TNRC6C, MTMR12, AFMID, ITGA2, KCNAB2, MMS22L, NDUFAF6, ZDHHC4, ATP9B, MND1, RIC1, GANAB, MATR3, SLC9A8, MAK, C1orf21, PRUNE1, DLG1, MAPK8IP3, TAX1BP3, FKBP1A, COQ2, SYCP2L, TRAPPC10, ABI2, METTL5, AKAP7, SPIDR, SCAF4, AFDN, SLC68A1, CCDC138, SH3BGRL, SRRT, CNTRL, EIF4G1, SLC66A3, SIDT2, CASP1, AP1S2, ABI1, CRYZ, THOC2, SRD5A3, TPD52, ZNF326, RWDD4, RABEPK, AFTPH, UPP1, ARID4A, FAM111B, KIF27, ALG8, PRR3, RPL30, PIGX, HARS2, MGST3, TTC12, NDFIP2, PGAP3, CMSS1, RUSC1, MYO9A, ZNG1F, FAM153A, CEP250, KMT2C, ATG16L1, IKZF4, ARMCX5, METTL15, PLEKHA5, HIKESHI, SIN3B, R3HDM1, SP140L, KYAT1, IMMP2L, PAM, PLD1, ZEB1, PTPN18, TCERG1, ZCCHC7, IL18R1, TIA1, QARS1, CEP112, TMEM68, FAM168B, DRC4, UGT2B4, IQCB1

Column: pone.0144409.s017.xlsx-U2AF2RIP_U2AF1vCtrl_ASExon-symbol
Genes (373): BRWD3, EIF4G1, HDAC8, USB1, KIAA1328, CCT3, ENTREP3, MORF4L2, GLS, TXNL4B, CHRNA7, SF1, ZC3H11A, MICAL2, RELN, CEP44, SNX14, IL23R, RWDD4, SIDT2, WDR19, GLT8D1, RBM39, FAM161A, MCFD2, CCDC144A, RBM34, TTC12, PIGX, RUFY3, NQO2, PNISR, SDCCAG8, SH3BP2, RHBDD1, PLK4, PACRGL, MTERF1, SETD2, PIP5K1B, CAPRIN2, PTPA, FUCA2, PPP3CB, PPP1R12B, PYM1, RABEPK, FKBP7, STRADA, GOLGA2, EIF3B, FKBP1A, KIF27, TMEM68, EXOSC2, ARMC10, WDR41, TTN, SUPT20H, DHDDS, CCDC91, ATXN7L3, LTN1, HIKESHI, MUC1, DPP4, GNPDA2, TARS2, PGAP2, PAM, TVP23C, EHMT2, SLC35B4, SAMD9L, PCSK7, DGKA, CHEK2, RIC1, TMEM237, CENPK, RHOH, IL18R1, HM13, DMTF1, CCDC88A, DNAH1, TFDP2, ZNHIT3, SP140, INO80C, PRR13, GSTA4, EPB41, ZFAND1, TGM1, TMEM254, NDFIP2, USP25, DNAI3, CAMKK2, L3HYPDH, CEP63, METTL15, EXOG, CCDC150, ZNF280D, MATR3, AP1S2, CWC27, PRUNE1, SCMH1, AFDN, EXOSC8, GPATCH2, PCM1, TTC3, ZNG1B, SH3BGRL, HLTF, AKAP7, XRN1, CRYZ, INTS10, GOLGA4, DLG1, NEIL3, CAMTA2, ZNF292, VPS8, THOC2, ITGB1BP2, TAX1BP3, BLTP1, CCDC7, SMC4, CCAR1, ZNF136, GTPBP10, CNOT8, PRR3, TFRC, CCDC146, CDC42, TRAF3IP3, RTF2, TRIT1, LRRC28, CASD1, IMMP2L, DBF4B, SYNRG, SDHC, TCAF1, EIF2A, BTBD10, HPS4, ZDHHC4, BABAM2, ITGA7, MRPS18C, TRMU, MINDY3, DOT1L, ANK3, CLEC2D, RPL30, NDUFAF6, PHTF2, ECHDC1, DLGAP5, CAMKMT, CAST, DPM1, WDR77, DEPDC5, TP53BP1, NUMA1, MMS22L, SP140L, SIN3B, RAP1A, RNF14, ZCCHC7, METTL5, DGCR6, OGDH, AKAP13, HSF4, ZNF44, SCLT1, ZNF26, ZNF638, SHANK2, CEP70, BIN1, IKZF4, DRC4, STK26, CD99, TF, FGFR1, SCAMP1, ATP10D, KCNAB2, KYAT1, ABI2, SCAF4, FAM153A, XPO5, ARMCX5, PGAP3, ZNG1A, GIGYF2, LRRFIP2, IQCB1, CPLANE1, ELAPOR1, GOLPH3L, PSEN1, PPM1K, SRSF11, SRD5A1, VPS52, ZNG1E, ATF2, TBC1D32, CLK4, MAK, SRRT, SEC24C, MCCC1, SEC62, SPDL1, SRD5A3, TRABD2A, SLTM, PLEKHA5, IDS, CASP1, SLC66A3, MLH1, CYB561A3, ELP2, MND1, EPC2, FRS2, HMBOX1, RRM2B, UGT2B4, ABI1, MACF1, KIF23, FNBP1, TARBP1, SYCP2L, TNRC6C, ACOT9, MGST3, CCDC141, ABCC5, AFTPH, MAGI1, ZNF83, MLLT10, ZNF326, THAP9, CEP250, CCDC14, SPATA7, CCDC138, CEP112, TRAPPC10, CALD1, RBM6, ACVR2A, PLEKHH2, UBE2T, GSK3B, KLHL2, KAT2A, KRIT1, TIMMDC1, RPS6KA3, OXNAD1, CMC1, FAM111B, CRYZL1, ALG8, USP39, SPATS2, RABGAP1, SLC30A6, SLC68A1, MYO9A, TRMT13, RFC5, PAQR3, FLVCR1, TCERG1, CCDC18, MITD1, RSRC1, TRIM22, MTMR12, RPP30, COQ2, DOCK2, PPP2R1A, POFUT1, UROS, CRAMP1, DPH7, R3HDM1, AP4M1, ATP9B, PTPN18, RUSC1, KMT2A, CNOT1, C1orf21, CLASP1, PHYKPL, UBE2K, MYO5C, TRPS1, ZNG1F, ADSS2, SLC9A8, TPD52, GCH1, MYSM1, TIA1, MAP3K7, RSRC2, KMT2C, CARD8, ENDOV, GANAB, NPL, CMSS1, UPP1, FAM168B, VAMP1, SLC25A44, RBIS, FANCB, SPIDR, DGLUCY, AZIN1, INPP5F, WSB1, PLD1, RAB3IP, PTBP2, PYHIN1, PXK, CCDC66, MFF, MAPK8IP3, DECR1, ZMYND11, CHN2, AFMID, CNTRL, ZEB1, HARS2, COPS7B, DNM1L, ATG16L1, ITGA2, LUC7L3, NUF2, ARID4A

Column: pone.0144409.s017.xlsx-U2AF2RIP_SYNCRIPvCtrl_DEGenes-Sym
Genes (13): RELA, MYO3B, USP18, ABI1, TP63, RASSF2, IL21, ACTN1, CTSW, SRSF7, RGS9, GGA2, PLK2

Column: pone.0144409.s017.xlsx-U2AF2RIP_SYNCRIPvCtrl_ASGene-AffyGene; pone.0144409.s017.xlsx-U2AF2RIP_SYNCRIPvCtrl_ASGene-symbol; pone.0144409.s017.xlsx-U2AF2RIP_SYNCRIPvCtrl_ASGene-external_gene_ID; pone.0144409.s017.xlsx-U2AF2RIP_SYNCRIPvCtrl_ASExon-Ensembl; pone.0144409.s017.xlsx-U2AF2RIP_SYNCRIPvCtrl_ASExon-symbol
Genes (10): NCALD, SAMD3, FBXW11, PACRGL, PPFIA4, AGA, CACNA1D, FAM153A, STON1-GTF2A1L, SH2D3C
